Paper: PMC5932407
Gene lists read by software from the paper's tables and supplementary files (Rummagene). Names were converted to human gene symbols, whatever the organism studied; row order is not kept.

Column: fgene-09-00141.nxml--Candidate_gene
Caption: Table **3**  List of SNPs in the Bos taurus autosomes (BTA) showing significant [-log10(P-value) > 4] associations with susceptibility to – (HD) and recoverability (DH) from mastitisGRIK3MARCH3EPS15L1ATG16L2P2RY6PLOD2ENSBTAG00000047979SCARA3, ENSBTAG00000005574PDGFDIPO11STAB2PCDH7VEPH1, PTX3LRIT3COL25A1PREX1WDR11IFI30, MAST3FREM2SLX4IPENSBTAG00000047248ATXN7L3BCSNK1G3
Genes (18): ATG16L2, IPO11, LRIT3, PDGFD, EPS15L1, PLOD2, MARCHF3, WDR11, COL25A1, GRIK3, FREM2, SLX4IP, PREX1, P2RY6, CSNK1G3, PCDH7, ATXN7L3B, STAB2
